Gene lists read by software from the paper's tables and supplementary files (Rummagene). Names were converted to human gene symbols, whatever the organism studied; row order is not kept.

Genes (794): AAK1 AARS1 ABCB6 ABCC4 ABCD3 ABCE1 ABHD2 ABI2 ABL2 ACAP2 ACBD5 ACOT13 ACSL3 ACTR3B ACTR5 ACVR1 ADARB1 ADPRHL1 AEBP2 AFG2A AFG3L2 AGFG1 AGFG2 AGTPBP1 AKAP12 AKR1E2 ANAPC1 ANKHD1 ANKLE2 ANKMY1 ANKRD11 ANKRD12 ANKRD13C ANP32B AOPEP AP2A2 AP3B1 APP AQR AREL1 ARHGAP10 ARHGAP12 ARHGAP29 ARHGAP32 ARHGEF10 ARHGEF12 ARHGEF4 ARID1A ARID4B ARIH1 ARIH2 ARL6IP1 ARMH3 ASAP1 ASCC1 ASH1L ASH2L ATAD2B ATAD5 ATE1 ATG13 ATP6V0A1 ATP6V0A2 ATPSCKMT ATRX ATXN2 ATXN7 AVL9 AXIN1 BAIAP2 BANP BAZ1A BAZ1B BBS9 BCLAF3 BDP1 BIRC6 BLTP3A BMP2K BPTF BRAF BRCA1 BRD10 C14orf93 CAB39 CACTIN CACUL1 CAMSAP1 CAMTA1 CASP8AP2 CBFB CBL CC2D1A CCDC138 CCDC18 CCDC30 CCDC47 CCDC7 CCDC9 CCDC91 CCPG1 CCSER1 CCSER2 CD109 CD2AP CDC14B CDC27 CDCA7 CDK11B CDON CELF1 CENPE CENPS-CORT CEP120 CEP295 CEP85 CFAP43 CFAP46 CFDP1 CGNL1 CHAF1A CHD1 CHD2 CHD7 CHSY1 CIBAR1 CKAP5 CLASP1 CLASP2 CLEC16A CLIP2 CLK3 CLNS1A CLOCK CMTM7 CNOT6L CNST COL18A1 COP1 COPB1 CORIN CPAP CRACD CREBBP CRTC3 CSGALNACT2 CSPP1 CTCF CTDP1 CTDSPL2 CTIF CTPS2 CTTN CYB5R2 CYP24A1 DARS2 DAZAP1 DCTD DCUN1D4 DDAH1 DDHD1 DDI2 DDX17 DDX19A DEK DENND2D DENND4C DENND5A DET1 DGKD DHTKD1 DHX32 DIS3L2 DLG1 DMGDH DNAH14 DNAJA1 DNAJA4 DNAJB1 DNAJC1 DNAJC13 DOP1B DOT1L DPP8 DPY19L1 DST DTNB DYNC1LI1 DYNC1LI2 DYRK1A ECHDC1 ECPAS ECT2 EDC3 EDEM3 EDRF1 EEA1 EEF1AKMT2 EFR3A EGLN1 EHMT1 EIF2AK4 EIF2B3 EIF3A EIF3B EIF3H EIF4B EIF4G3 EIF5B ELF2 ELK4 ELP3 ENAH EPB41L1 EPB41L4A EPB41L4B EPB41L5 EPHB4 ERC1 ERCC6 ERI3 ERMP1 ETFA ETNK1 ETV5 EVL EVPL EWSR1 EXO1 EXOC6B EXOSC10 EXPH5 EXTL3 EZH2 EZR FAM120A FAM135A FAM168B FAM169A FAM185A FANCL FARP1 FARS2 FBRSL1 FBXL13 FBXL16 FBXO31 FBXO42 FBXW4 FBXW7 FBXW8 FDFT1 FEM1C FIG4 FIP1L1 FKBP5 FNBP4 FNDC3B FOCAD FOXJ3 FOXK2 FRAS1 FTO FUT8 G2E3 GAK GALNS GAPVD1 GAS2L3 GATAD2A GCLC GFM1 GFM2 GGA3 GIGYF2 GINM1 GMPS GOLGA2 GOLGA3 GOLGA4 GOLGA5 GOLGB1 GOLIM4 GOLM2 GOLPH3 GPD2 GPRC5B GRB10 GREB1L GRID2IP GRTP1 GSR GTPBP4 HABP4 HBE1 HDAC4 HEATR5A HECTD4 HGS HIBADH HIPK2 HIVEP3 HMBOX1 HMGCL HMGXB4 HNRNPA2B1 HOMER1 HP1BP3 HPS5 HSD17B4 HSF4 HSPA4 HTT IFT122 IFT25 IFT52 IGF2BP3 INPP5A INTS6 IQSEC1 IQUB ITPRID2 ITSN1 IVD JHY JMJD1C KAT6B KATNA1 KDM1A KDM1B KDM4A KIF20B KLHDC4 KLHL8 KMT2C KMT2E KNTC1 KPNA1 KPNA5 KRT8 KTN1 L3MBTL3 LAMA3 LARP1B LARP4B LCORL LDLR LENG8 LMAN1 LMBR1 LRBA LRCH1 LRP4 LRP6 LRP8 LUC7L LUC7L2 LUC7L3 LYPLAL1 MAML1 MAN1A2 MANBA MAP3K14 MAP3K7 MAP4 MAPK1 MAPKAP1 MARK1 MARK3 MBD2 MCCC2 MCF2L2 MCM6 MDGA1 ME1 MED4 MEF2D METAP1 METTL8 MIB1 MICAL3 MICU1 MICU2 MID1 MID2 MIER1 MIER2 MIMS1 MIPOL1 MLLT1 MNAT1 MNT MPRIP MRPL22 MRPL30 MSH2 MTCL1 MTERF4 MTOR MTPAP MTX2 MYCBP2 MYH9 MYO5C MYO9A MYOF N4BP2L2 NAA16 NAA25 NAA35 NAALADL2 NADK2 NAP1L1 NBAS NBEA NBPF1 NCAPG2 NCEH1 NCKAP1 NCOR1 NCOR2 NDC1 NDUFA10 NDUFV2 NEDD4L NEIL3 NEK1 NEK5 NEK6 NEK7 NEMF NFATC1 NFE2L2 NLN NME7 NMRAL1 NMT2 NOD1 NOD2 NOL10 NOP14 NOP58 NPAT NPRL2 NRDC NRIP1 NSMCE2 NT5C2 NUP54 NXN ODAD2 OFD1 OGA OPTN ORC2 OSBPL2 OSBPL3 OSBPL5 OTUD3 OTUD4 OTUD6B OXCT1 OXNAD1 OXTR P4HA1 PACSIN2 PAFAH1B2 PALB2 PAN3 PANK2 PARD3 PARG PARP12 PARPBP PBRM1 PBX4 PCBP2 PCCA PCGF5 PCM1 PCNT PCNX2 PDGFC PDHX PDIA5 PDS5B PEAK1 PHC3 PHF14 PHF3 PHIP PI4KA PI4KB PILRB PIP5K1A PITPNB PLEKHM2 PLEKHM3 PLPBP POFUT3 POLD1 POLDIP3 PPHLN1 PPIL4 PPM1B PPME1 PPP1R13B PPP1R13L PPP1R21 PPP3CA PPP3CC PPP6R2 PRDM5 PRPF38A PRPF39 PRRC2B PRRG1 PSEN1 PTEN PTGES3 PTPN12 PTPN13 PTPN4 PTPRM PTTG1IP PUM1 PUM2 PUS7 QKI QTGAL QTMAN RAB11FIP1 RAB2A RAB3IP RAB4A RABEP1 RAD18 RAD51 RALGAPA1 RALGPS2 RALY RANBP17 RANBP2 RANBP9 RANGAP1 RAP1GAP2 RAPGEF5 RARS1 RASSF3 RASSF8 RBFOX2 RBL1 RBM19 RBM26 RBM27 RBM33 RBM39 RBM6 RC3H1 RCAN3 RCC1L RDX REPS1 RERE REV1 RHBDL3 RHOD RIBC2 RMC1 RNASET2 RNF111 RNF114 RNF126 RNF168 RNF213 ROR2 RPA1 RPL37A RPS6KC1 RPTOR RRBP1 RSRC1 RTKN2 RTTN RUSC2 RUSF1 RYK SAFB2 SANBR SATB2 SBNO1 SCAF8 SCRN1 SDAD1 SDF4 SEC31A SEMA4B SENP6 SEPTIN10 SERGEF SESTD1 SETD2 SETD3 SETX SFSWAP SGPP1 SH2D3A SHKBP1 SIK2 SIN3A SKP1 SLAIN2 SLC11A2 SLC25A33 SLC25A42 SLC35E2B SLC4A7 SLC7A1 SLC7A6 SLF1 SMAD2 SMARCA4 SMARCC1 SMC1A SMC6 SMG1 SMURF1 SNRPA1 SNTB2 SNX11 SNX25 SNX27 SPAG9 SPIDR SPPL3 SRBD1 SRCAP SREK1 SRSF4 STAG1 STAM2 STK26 STK33 STK38 STK39 STK4 STOX2 STRN STX10 STX16 STX6 STXBP5 SUZ12 SYNCRIP SYNE2 SYNJ1 TAF15 TANGO2 TAOK1 TASP1 TBC1D12 TBC1D14 TBC1D22B TBC1D31 TBCD TBCEL TBCK TBK1 TBL1XR1 TC2N TCF25 TCF7L2 TCFL5 TEP1 TERF2 TET2 TET3 TEX2 TFDP1 TIAM1 TJP1 TMA16 TMBIM4 TMEFF1 TMEM120B TMEM131 TMEM135 TMEM161B TMEM184B TMEM41B TMEM67 TMEM87B TNIK TOX2 TPCN1 TPR TRAF3 TRAPPC9 TRIM2 TRIM36 TRIO TRIP12 TRMT11 TRUB1 TSLIG1 TSPAN18 TSR1 TTBK2 TTC13 TTC23 TTC39C TTC7A TTLL1 TTLL5 TUBGCP3 TUBGCP4 TULP4 TXNL4B TXNRD1 TXNRD3 TYW1 TYW1B UACA UBAC2 UBAP2 UBE2E3 UBE2H UBE2K UBE2R2 UBE3B UBN2 UBR1 UBR2 UBXN4 UCHL3 UGGT2 UIMC1 UNC13A UNK UPF2 URB1 USP34 USP37 USP48 USP49 USP6NL USP7 USPL1 VDAC1 VMP1 VPS13A VPS13C VPS53 VPS8 VWA8 VWDE WDR1 WDR27 WDR41 WDR43 WDR44 WDR62 WDR7 XPO6 XRN1 YEATS2 YIPF6 YTHDC2 ZBTB20 ZBTB38 ZBTB46 ZBTB49 ZC3H13 ZCCHC7 ZEB1 ZFC3H1 ZFR ZFX ZFYVE26 ZMPSTE24 ZMYM4 ZMYND11 ZNF124 ZNF148 ZNF215 ZNF236 ZNF292 ZNF415 ZNF562 ZNF609 ZNF644 ZNF652 ZRANB1 ZZEF1
Column: 12943_2024_2090_MOESM3_ESM.xlsx-HCT116-Unnamed_9

Genes (1767): AAAS AAK1 AAMDC AARS1 AARSD1 ABCA10 ABCB8 ABCC10 ABCC11 ABCC3 ABCD4 ABHD12B ACAP1 ACAT1 ACP1 ACSF3 ACTL6A ACTN1 ACTR6 ACVR2B ADAMTS10 ADAP1 ADARB1 ADCY3 ADCY6 ADGRB2 ADGRE2 ADGRF1 ADHFE1 ADSS1 ADSS2 AFAP1 AFG3L2 AGAP3 AGK AGO2 AGRN AIDA AIF1L AK4 AKAP13 AKAP9 AKR1E2 AKT1 AKT2 ALDH16A1 ALDH18A1 ALMS1 ALPK1 AMPD3 ANAPC11 ANGPTL2 ANKLE2 ANKMY1 ANKRD11 ANKRD13D ANKRD17 ANKRD26 ANKRD62 ANKS3 ANO1 ANO6 ANO8 ANP32A ANTKMT ANXA3 ANXA4 ANXA5 ANXA6 AOPEP AP1M1 AP1S1 AP2A2 AP3D1 AP3M1 AP4M1 AP5Z1 APBA3 APC APLP2 APRT APTX AREG AREL1 ARFIP2 ARHGAP11B ARHGAP22 ARHGAP23 ARHGAP33 ARHGAP4 ARHGAP42 ARHGAP45 ARHGEF1 ARHGEF10 ARHGEF10L ARHGEF11 ARHGEF12 ARHGEF2 ARHGEF4 ARHGEF40 ARID1B ARID3B ARID4B ARID5A ARIH2 ARL5A ARMC9 ARMCX5-GPRASP2 ARMCX6 ARPC5 ARRB1 ARSA ASAP3 ASCC2 ASIC3 ASIC4 ASL ASPH ATG16L2 ATG9B ATN1 ATOSB ATP1A3 ATP2A3 ATP2B1 ATP5MF-PTCD1 ATP6AP1 ATP6V0D1 ATP6V1D ATP6V1E2 ATP8B1 ATP9B ATPAF1 ATXN1L ATXN2 ATXN3 ATXN7L2 AURKAIP1 AXIN1 AZIN2 B4GALNT1 B4GALNT3 B4GALNT4 BAIAP2 BAP1 BAZ2A BAZ2B BBS1 BCAN BCAS3 BCL7B BCO2 BCR BDH1 BECN1 BEND7 BICDL1 BICDL2 BLACAT1 BMERB1 BMP1 BOD1L1 BPTF BRAF BRAT1 BRD3 BRD4 BRD7 BRD8 BRD9 BRF1 BRMS1 BRPF3 BRSK1 BTNL9 BTRC C11orf58 C16orf95 C1QTNF6 C1orf159 C1orf198 C1orf216 C1orf50 C1orf52 C2CD2L C8orf76 CA5B CACNA1A CACNA1D CACNB3 CACNB4 CACYBP CALCOCO1 CALD1 CALML4 CALR CAMSAP3 CAPG CAPN10 CAPN11 CAPRIN2 CARD10 CARD19 CARD8 CARD9 CARNS1 CARS1 CASC3 CASKIN2 CASP2 CAST CASZ1 CATSPERG CATSPERH CBARP CBFB CC2D1A CC2D1B CC2D2A CCDC12 CCDC136 CCDC159 CCDC191 CCDC24 CCDC25 CCDC40 CCDC57 CCDC78 CCDC88C CCDC9 CCDC91 CCDC9B CCHCR1 CCM2 CCNF CCP110 CCS CD276 CD2AP CD302 CD320 CD6 CDC40 CDC45 CDCA7 CDH15 CDH22 CDHR2 CDHR3 CDIN1 CDK10 CDK11A CDK18 CDK20 CDK8 CELF3 CELSR2 CENPL CENPM CENPS CENPV CEP152 CEP164 CEP192 CEP41 CEP43 CEP76 CEP83 CEP85L CEP89 CERT1 CETN2 CFAP119 CFAP36 CFAP410 CFAP43 CFAP92 CFL1 CHAF1A CHCHD10 CHCHD3 CHCHD6 CHD1 CHD2 CHD3 CHD4 CHD7 CHD8 CHLSN CHMP3 CHPT1 CHRNA3 CHRNA7 CHRNB1 CIAO3 CIMAP1B CIT CIZ1 CKAP5 CKMT1A CLASRP CLCN2 CLHC1 CLIP1 CLIP2 CLIP3 CLK3 CLPP CLPTM1 CLTCL1 CLUH CMC1 CMIP CMTR2 CNDP2 CNIH3 CNKSR1 CNOT11 CNOT12 CNOT6 CNOT8 CNTNAP1 CNTROB COG2 COL16A1 COL18A1 COL1A1 COL27A1 COL6A2 COL7A1 COLGALT1 COMMD4 COMMD9 COPA COPE COPS4 COQ6 COQ7 COQ8B CORO6 CORO7 COTL1 COX18 COX20 COXFA4L2 CPB1 CPLX1 CPNE2 CPNE7 CPOX CPSF4 CPSF7 CPTP CRACR2A CREBBP CREBRF CRELD1 CRELD2 CRIP2 CROCC CSNK2A1 CSTB CTDNEP1 CTDP1 CTNNBL1 CTR9 CTSZ CTTN CTU2 CUEDC2 CUL3 CUL9 CWC27 CXXC1 CYB5R3 CYP2R1 CYP2U1 CYP4F12 CYP4V2 CYRIB CYSTM1 CYTH1 CYTH3 CYTH4 DAP DAPK2 DAZAP1 DBN1 DBNDD1 DBNL DBP DCAF5 DCC DCUN1D5 DDI2 DDX17 DDX19A DDX19B DDX23 DDX27 DDX3X DDX46 DEAF1 DECR2 DEF8 DENND10 DENND4A DEPDC5 DESI1 DGCR8 DGKA DGKD DGKG DGKZ DGLUCY DHODH DHRS11 DHX36 DHX37 DHX38 DHX58 DHX9 DIAPH1 DIP2B DKC1 DMPK DMTN DNAH17 DNAJB12 DNAJB14 DNAJB2 DNAJB5 DNAJC11 DNAJC13 DNAJC17 DNAJC2 DNAJC24 DNAJC8 DNASE1 DNM1 DNM2 DOC2A DOCK6 DOCK7 DORIP1 DPCD DPF1 DPF2 DPM2 DPP9 DRC4 DRC9 DTX2 DUOX1 DUSP22 DUSP3 DXO DYNC1LI1 DYNC2LI1 DYNLT2B E2F4 E4F1 EAF2 EBNA1BP2 ECE1 ECHDC2 ECI1 EDC3 EDDM13 EFCAB11 EFEMP2 EGLN2 EHBP1 EHMT1 EIF2B5 EIF3J EIF4E2 ELFN2 ELL ELMO2 EMC1 EME2 EMID1 EML2 EML3 ENTPD5 ENTPD6 ENY2 EPB41 EPB41L2 EPC2 EPHA1 EPHX2 EPOR EPS8L2 ERBB2 ERC1 ERCC6 ERCC6L2 ERCC8 ERI3 ERICH1 ERN1 ESYT2 ETFB ETV3 EVI5L EWSR1 EXD3 EXOC7 EXOSC10 EXOSC7 EXTL3 EZH2 FA2H FAAP20 FADS1 FAH FAHD2B FAM131C FAM156A FAM193A FAM193B FAM204A FAM20C FAM219B FAM228B FAM234A FAM91A1 FARP1 FARP2 FAXDC2 FBL FBRS FBRSL1 FBXL18 FBXL5 FBXL6 FBXO11 FBXO32 FBXO41 FBXO7 FBXW4 FCHO1 FCSK FDXR FERMT3 FERRY3 FGD4 FGF17 FGFR4 FHAD1 FHIP2B FKBP11 FKBP9 FKRP FLCN FLYWCH2 FN3K FN3KRP FNBP1 FNIP1 FOCAD FOXK2 FOXP2 FOXRED2 FPGS FRA10AC1 FRAS1 FRS3 FTO FTSJ1 FTSJ3 FUBP3 FUT9 GAA GADD45A GADD45B GAK GALNS GALT GAR1 GATD1 GCFC2 GCSH GET4 GGA1 GIGYF1 GIGYF2 GLB1L2 GLCE GLDC GLI4 GLOD4 GLRX GMDS GNAI1 GNAS GNB1 GNL3 GNPTG GOLGA2 GOLGA4 GOLGA8A GOLGA8B GOLGB1 GOLM1 GOLM2 GORASP1 GOSR1 GOSR2 GPAT2 GPATCH8 GPBP1L1 GPD1 GPR162 GPRC5C GPT2 GRAMD1A GRAMD1B GRB10 GRIK2 GRIN1 GRIN2C GRIP2 GRIPAP1 GRK2 GRWD1 GSDMB GSN GSS GSTM2 GTF2H2 GTPBP4 GTPBP6 GUK1 GYS1 H3-3B HACD3 HADH HAGH HAPLN3 HAT1 HAUS5 HAUS7 HDAC6 HDAC7 HDDC2 HDGFL2 HELZ2 HERC3 HERC4 HEXD HFE HGSNAT HIBCH HIKESHI HINFP HIP1 HIP1R HK1 HMGB1 HMGB2 HNRNPA1L3 HNRNPA2B1 HNRNPD HNRNPH3 HNRNPL HNRNPUL1 HOMER3 HOOK2 HOXA2 HOXC4 HSBP1L1 HSD17B4 HSF4 HSP90B1 HSPA12A HSPB1 HSPBAP1 HYOU1 ICA1 ICAM5 IDH3G IDUA IFI27L2 IFI44L IFRD2 IFT122 IFT172 IGFLR1 IGHMBP2 IGSF9B IKBKB IL17RC IL17RE IL18 IL4R IL7 IMMT INAVA INCENP INO80E INTS1 INTS6 INTS9 IQCN IQUB IRF3 IRF7 ISCU ISG20 ITGA3 ITGA5 ITGA7 ITGAE ITGB3BP ITGB4 ITGB8 ITPA ITPKA IVD IWS1 IZUMO1 JAG2 JAK3 JMJD7-PLA2G4B KANK2 KANSL1 KAT6B KAT8 KATNB1 KCNK1 KCNN4 KCNQ2 KCP KCTD17 KCTD19 KDM2B KDM3A KDM3B KDM5B KDSR KHDC4 KHNYN KIF12 KIF4A KIF5C KLC1 KLC3 KLC4 KLF13 KLHDC2 KLHDC4 KLHL18 KLK11 KMT5C KRT15 KRT7 KSR1 KSR2 KTN1 KYAT1 L1CAM L3MBTL1 L3MBTL2 L3MBTL3 LAMB2 LAMTOR1 LAMTOR5 LAP3 LDHB LDLRAP1 LETM1 LGALS4 LIMK1 LIMS2 LLGL1 LLGL2 LMAN2 LMF1 LMNB1 LOC102724594 LOXL1 LOXL2 LPP LRFN3 LRP4 LRP5 LRP8 LRRC1 LRRC27 LRRC28 LRRC41 LRRC45 LRRC69 LRRC75B LRRC8A LRRK1 LRWD1 LTBP4 LTBR LTO1 LUC7L3 LYAR LYPD6B LYPLAL1 LYRM1 LYRM9 LZTR1 MACF1 MAD1L1 MAEA MAGED1 MAGI1 MAN1B1 MAOB MAP1LC3B MAP1LC3B2 MAP1S MAP2K3 MAP2K5 MAP3K10 MAP3K11 MAP3K20 MAP4K5 MAP7D3 MAPK12 MAPK7 MAPKBP1 MARK4 MAU2 MAX MBP MCC MCEE MCM2 MCM5 MCRIP2 MDK ME2 MECP2 MED15 MED21 MED25 MED26 MEF2C MEGF10 MEIS3 MELTF METAP2 METTL22 METTL25B MFAP2 MFF MFGE8 MFSD11 MFSD6 MGAT1 MGAT4B MGAT5B MGMT MIA3 MIB1 MIB2 MICAL2 MICAL3 MICU1 MIDEAS MIDN MINK1 MIOS MLLT6 MLXIPL MLYCD MMP24OS MMS22L MOCS1 MOK MON1B MORF4L1 MORN1 MPC1 MPHOSPH10 MPST MPZL1 MROH1 MRPL28 MRPL4 MRPL40 MRPL52 MRPS11 MRPS2 MSI2 MSL1 MST1 MT1F MTA3 MTBP MTCL1 MTF2 MTHFD2L MTHFS MTMR10 MTMR4 MTSS1 MUC2 MUC4 MVD MVP MXI1 MYEOV MYH10 MYH11 MYH14 MYH16 MYH3 MYH9 MYL5 MYL6 MYO15A MYO15B MYO19 MYO1F MYO5B MYO9B MYRF MZF1 MZT2A NAA40 NADSYN1 NAGPA NAGS NANS NAPA NAPG NAPSA NAXE NBPF3 NBPF8 NCAPG2 NCOA7 NCOR2 NDEL1 NDRG2 NDRG4 NDUFS6 NDUFS7 NDUFS8 NEB NEBL NECAB3 NELFA NELFCD NEMF NEO1 NEXN NFATC1 NFIC NFKBIB NGEF NGLY1 NHLRC3 NIN NINJ1 NKAP NKIRAS2 NKTR NLRP1 NMI NOC3L NOD1 NOL3 NOL6 NOL8 NOMO3 NOP2 NOP53 NOSTRIN NPEPL1 NPHP4 NPIPB12 NPM2 NPRL2 NR1H2 NR2C1 NR5A2 NRBP2 NSA2 NSD1 NSFL1C NSMAF NTHL1 NUBP2 NUCLEOLIN NUDT14 NUMA1 NUMBL NUP188 NUP214 NXN NXPH3 OAS3 OAZ1 OCIAD2 OCLN ODAD1 ODF2 OGFRL1 OGG1 OPLAH ORC5 OS9 OSBPL10 OSBPL5 OSBPL7 OSBPL9 OTUD7B OTULIN OXR1 P2RX4 P2RY11 P3H1 P3H4 PAAF1 PABIR3 PABPC4 PACC1 PACS1 PAFAH1B1 PAFAH1B2 PALM PANK4 PASK PAWR PAXIP1 PBX2 PBX3 PBX4 PBXIP1 PCBP4 PCDHAC2 PCM1 PCMTD1 PCNT PCOLCE PCSK4 PCSK7 PCTP PCYT1A PDCD6 PDE8A PDHB PDLIM7 PDSS1 PDXK PDZD2 PDZD7 PEX14 PFKL PGA3 PGD PGGHG PGM5 PHAX PHC2 PHF10 PHF11 PHGDH PHLDB1 PHTF1 PHYKPL PI4KB PIDD1 PIF1 PIGG PIGT PIN4 PIP5K1A PIP5KL1 PKN1 PKP4 PLA2G6 PLAG1 PLAT PLCB1 PLCG2 PLD1 PLD3 PLEKHA1 PLEKHA4 PLEKHA5 PLEKHA8 PLEKHG2 PLEKHG5 PLEKHH2 PLEKHJ1 PLEKHM1 PLEKHO1 PLGRKT PLK3 PLPBP PLPP2 PLXDC1 PLXNA1 PLXNB1 PMM1 PMS2 PNKP PNPLA3 PNPLA6 PNPO PODXL POFUT3 POLD1 POLD2 POLD4 POLE3 POLG POLK POLR2F POLR2J3 POLR3E POLR3H POLRMT POM121C POMGNT1 PPA2 PPAN PPARG PPFIA1 PPFIA3 PPFIBP1 PPIL6 PPL PPM1G PPM1N PPP1R12A PPP1R12C PPP1R13B PPP1R35 PPP1R37 PPP1R9B PPP2R2C PPP4C PPP4R1 PPP6R1 PQBP1 PRB2 PRC1 PRCC PRCP PRDM1 PRDM15 PRELID3B PRKAR1A PRKCZ PRKD2 PRKD3 PRODH PROM1 PROM2 PROSER2 PRPF3 PRPF40B PRR14 PRSS12 PRSS22 PRXL2B PSD PSD4 PSEN2 PSG9 PSIP1 PSMB10 PSMD1 PSMD11 PSMD12 PSME1 PSME2 PSORS1C1 PTCH1 PTGES3 PTGR1 PTK2 PTK7 PTPRE PTPRF PTPRG PTPRM PTPRS PTTG1IP PUF60 PUM1 PUS1 PXN PXYLP1 PYROXD1 QKI R3HDM1 RAB11FIP3 RAB11FIP5 RAB12 RAB13 RAB17 RAB18 RAB21 RAB29 RAB40B RAB40C RAB6A RABAC1 RABEP1 RABGAP1L RABL2A RAD50 RAD51B RAD54L2 RADIL RAI14 RANBP1 RANBP3 RAP1B RAP1GAP RASA4 RASAL1 RASGEF1C RASGRP4 RASSF1 RASSF4 RBAK RBCK1 RBL2 RBM10 RBM25 RBM33 RBM34 RBM42 RBMX2 RBP1 RBPJL RBPMS RCC1L RDX RELB REPIN1 RETREG3 REX1BD RFC1 RFX1 RGL3 RGS12 RGS9 RHBDF1 RHBDF2 RHOBTB1 RHOT2 RILPL1 RIOK1 RMND5B RNASEH2C RNF123 RNF126 RNF187 RNF207 RNF215 RNF31 RNF38 RNF8 RNPS1 ROBO3 ROCK1 ROGDI RORA RP9 RPL19 RPLP2 RPN1 RPS19BP1 RPS6KA1 RPS6KA4 RPS6KB2 RRBP1 RRM2 RRP12 RSF1 RSRC1 RTN4IP1 RTTN RUFY2 RUNDC1 S100PBP SACK1G SAE1 SAFB2 SAMD4A SART1 SATB1 SAXO5 SBF2 SCAF11 SCAMP2 SCAMP4 SCAMP5 SCARB2 SCARF1 SCLY SCN4A SCRN3 SCYL1 SDCCAG8 SDF2 SDF2L1 SEC11C SEC62 SEC63 SECISBP2 SECISBP2L SEH1L SELENOM SELENOS SELENOW SEMA4A SEMA4B SEMA4C SEMA4D SEMA6B SEPTIN11 SEPTIN4 SERAC1 SERBP1 SERINC2 SETD2 SEZ6L2 SF1 SF3A1 SF3A2 SF3B2 SFI1 SFSWAP SFXN3 SFXN5 SGPL1 SGSH SGSM3 SH2D4A SH3BP2 SH3BP5L SH3GLB2 SH3TC2 SHC2 SHKBP1 SHPRH SIGIRR SIPA1 SIPA1L2 SIPA1L3 SIRAL1 SIVA1 SKIC3 SKP1 SLC12A4 SLC12A9 SLC13A4 SLC16A3 SLC22A23 SLC24A1 SLC25A1 SLC25A10 SLC25A12 SLC25A15 SLC25A17 SLC25A4 SLC25A45 SLC25A53 SLC26A11 SLC26A7 SLC2A11 SLC2A8 SLC30A3 SLC33A2 SLC35A2 SLC35A3 SLC35H1 SLC36A4 SLC38A10 SLC38A5 SLC38A9 SLC43A3 SLC46A1 SLC4A9 SLC50A1 SLC66A2 SLC67A1 SLC8A2 SLC9D1 SLCO3A1 SLK SLTM SLU7 SMAD3 SMAD5 SMAD6 SMARCA2 SMARCB1 SMARCE1 SMC4 SMG1 SMG9 SMIM7 SMNDC1 SMO SMTN SMUG1 SMYD2 SNAP23 SNIP1 SNRNP40 SNRNP70 SNRPA SNRPE SNRPF SNU13 SNW1 SNX1 SNX15 SNX27 SNX8 SORBS3 SOX13 SP110 SP140L SPACA6 SPAG4 SPAG6 SPAG7 SPC24 SPCS2 SPDYE13 SPDYE14 SPDYE15 SPDYE18 SPDYE21 SPEF2 SPG7 SPIDR SPIRE2 SPOCD1 SPOCK2 SPON2 SPRTN SPRY1 SPSB3 SPTAN1 SPTBN2 SPTBN4 SPTLC1 SPTLC3 SRCIN1 SREK1 SRP19 SRP54 SRPK1 SRPK2 SRRM1 SRRM2 SRRT SRSF11 SSB SSRP1 ST13 ST14 ST3GAL1 ST3GAL2 ST3GAL3 ST6GALNAC4 ST6GALNAC6 STAMBP STARD10 STARD3 STAT6 STK10 STK11IP STRADA STRIP1 STRIP2 STRN4 STX18 STX1A STX4 STXBP2 SUGP2 SULT1C2 SUMO3 SUPT3H SUPT5H SUPT6H SUSD1 SYCP3 SYMPK SYNE4 SYNGAP1 SYNRG SYTL1 SZRD1 SZT2 TAB3 TACC3 TACO1 TAF10 TAF12 TAF15 TAF1B TAF1C TAF4 TAOK3 TARBP2 TBC1D10A TBC1D10C TBC1D22A TBC1D23 TBC1D30 TBC1D7 TBC1D9B TBCA TBCE TBCEL TBL3 TCEA2 TCERG1 TCF25 TCF7L2 TCIRG1 TDRKH TERF1 TEX264 TFAP4 TFB1M TFPI TFR2 THAP7 THOC1 THOC5 TIGAR TIMM44 TIMM8A TINAGL1 TIPE1 TJP2 TLE3 TM9SF3 TMC1 TMC6 TMC8 TMEM120B TMEM131 TMEM134 TMEM144 TMEM18 TMEM184A TMEM185A TMEM214 TMEM217 TMEM238L TMEM25 TMEM254 TMEM259 TMEM268 TMEM39A TMEM50B TMEM62 TMEM80 TMEM86B TMEM92 TMEM94 TMF1 TMOD3 TMX3 TNFRSF10A TNIK TNK1 TNK2 TNNC1 TNNI3 TNNT1 TNPO1 TNRC6A TNRC6B TNS2 TNS4 TNXB TOLLIP TOMM5 TOR2A TOX2 TP53I11 TP53I13 TPCN2 TPD52 TPM2 TPM3 TPR TPRN TRAIP TRAPPC10 TRAPPC12 TRAPPC6B TRIM27 TRIM35 TRIM41 TRIM5 TRIM52 TRIM6 TRIM68 TRIM8 TRIP6 TRIQK TRMT1 TRMT2A TRMU TRPM4 TRRAP TRUB1 TSC2 TSGA10 TSLIG1 TSLIG3C TSNAX TSPAN14 TSPAN17 TSPAN6 TSPYL2 TSR1 TTC21A TTC3 TTC4 TTC7A TTF2 TTLL5 TTYH1 TUBE1 TUBG2 TUG1 TULP4 TUT4 TVP23B TXNDC11 TXNL1 TXNRD2 TYK2 TYW1 U2AF1 UACA UBA5 UBAC1 UBAP2 UBE2D4 UBE2V1 UBE4B UBFD1 UBL4A UBR1 UBTF UBXN4 UBXN6 UBXN8 UCHL5 UCK1 UCK2 ULK1 UNC13A UNC45A UPF1 UPF3A UQCRH USF3 USP15 USP25 USP42 USP47 USP48 USP53 USP54 UST UVSSA VAC14 VASH2 VASP VAV2 VEGFA VILL VMA22 VPS26A VPS26C VPS33A VPS33B VPS35 VPS53 VRK3 VTI1B VWDE WASHC2C WDR18 WDR4 WDR41 WDR62 WDR74 WDR91 WDTC1 WFIKKN1 WNK2 WWC1 WWP2 XBP1 XRRA1 XXYLT1 YBX3 YIF1B YTHDF2 YWHAB ZAP70 ZBTB1 ZBTB20 ZC3H4 ZC3H7A ZC3H7B ZDHHC11 ZDHHC13 ZDHHC24 ZFAT ZFPM1 ZFR ZFTRAF1 ZFX ZFYVE26 ZFYVE28 ZMIZ2 ZMYND19 ZMYND8 ZNF132 ZNF236 ZNF274 ZNF276 ZNF341 ZNF383 ZNF384 ZNF414 ZNF444 ZNF446 ZNF506 ZNF518B ZNF530 ZNF552 ZNF589 ZNF596 ZNF653 ZNF671 ZNF7 ZNF707 ZNF709 ZNF75A ZNF814 ZNF862 ZNF875 ZP1 ZSCAN30 ZZEF1
Column: 12943_2024_2090_MOESM4_ESM.xlsx-HCT116-Unnamed_6

Paper: PMC11363613 (part 1 of 2)
